Paper: PMC8593586
Gene lists read by software from the paper's tables and supplementary files (Rummagene). Names were converted to human gene symbols, whatever the organism studied; row order is not kept.

Column: mmc2.xlsx-LIN28A_interactome-Unnamed_1
Caption: treatment and analyzed the eluates by liquid chromatography-coupled mass spectrometry (Figures 1A and S1; **Table S1**)  Table S1: Proteins identified in the immunoprecipitations, related to Figure 1A
Genes (890): AACS, AATF, ABCF1, ABT1, ACACA, ACTA1, ACTA2, ACTB, ACTG1, ACTL6A, ACTN2, ACTR1A, ADAR, AFDN, AGPS, AIMP1, AIMP2, AKAP1, AKAP13, AKAP8, AKAP8L, AKAP9, ALDH9A1, ANK2, ANXA2, AP2M1, APOBEC3B, APOBEC3C, APOBEC3F, ARHGEF2, ARID1A, ARID1B, ARID2, ASF1A, ASF1B, ATAD3A, ATP5F1A, ATP5F1C, ATP5MF, ATP5PD, ATP5PO, ATP6AP1, ATP6AP2, ATP6V0C, ATXN2L, BCAS2, BCKDHA, BCL7A, BMS1, BRD8, BRIX1, BRWD1, BUD13, BYSL, C1orf35, C4B, C8orf33, CACTIN, CAD, CALM1, CAPRIN1, CAPZA1, CARM1, CASC3, CCAR1, CCDC137, CCDC86, CCT5, CDC5L, CDK1, CDK12, CDK13, CDK4, CDKN2AIP, CEBPZ, CENPV, CHD7, CHERP, CHLSN, CHMP2A, CIAO1, CLK3, CMAS, CMSS1, CNN3, CNP, COL18A1, COPA, COPB1, COPB2, CPSF1, CPSF3, CPSF4, CPSF6, CRNKL1, CSE1L, CSNK2A1, CTBP2, CTCF, CTNND1, DAP3, DARS1, DCAKD, DCD, DDX1, DDX10, DDX17, DDX18, DDX21, DDX24, DDX28, DDX31, DDX39A, DDX39B, DDX3X, DDX41, DDX47, DDX5, DDX50, DDX52, DDX54, DDX55, DDX56, DDX6, DEK, DHX15, DHX30, DHX36, DHX57, DHX8, DHX9, DICER1, DIDO1, DIMT1, DIS3L2, DKC1, DNAJA1, DNAJC9, DPF2, DPYSL2, DSG4, DUSP11, DYNC1H1, DYNLL2, EBNA1BP2, EDEM1, EEF1A1, EEF1A2, EEF1D, EEF1E1, EEF1G, EFTUD2, EHMT2, EIF2AK2, EIF3A, EIF3B, EIF3C, EIF3D, EIF3E, EIF3F, EIF3G, EIF3H, EIF3I, EIF3K, EIF3L, EIF3M, EIF4G1, EIF6, ELAVL2, ELAVL3, ELP1, ELP3, EMSY, EP400, EPB41L5, EPRS1, ERAL1, ERI1, ERLIN1, ERLIN2, ETFA, EXOSC10, EXOSC2, EXOSC3, EXOSC6, EXOSC7, EXOSC9, FAM111A, FAM120A, FARS2, FASTKD2, FAU, FBF1, FBL, FBLL1, FBXL18, FGD4, FIP1L1, FLNA, FLNB, FLNC, FMR1, FRG1, FTSJ3, FUBP3, FUS, FXR1, FXR2, G3BP1, G3BP2, GADD45GIP1, GALK1, GAPVD1, GATAD1, GLE1, GLUD1, GLYR1, GNAI2, GNAI3, GNB1, GNB2, GNL2, GNL3, GPATCH11, GRSF1, GRWD1, GSN, GTF3C1, GTF3C2, GTF3C4, GTPBP1, GTPBP4, GUF1, GULP1, H1-0, H1-10, H1-2, H1-3, H1-4, H1-5, H1-6, H2AC11, H2AC12, H2AC14, H2AC18, H2AC20, H2AC7, H2AJ, H2AX, H2AZ1, H2AZ2, H2BC26, H3-3A, H3C1, H3C15, HACD3, HAT1, HELZ, HERC5, HJURP, HK2, HMBOX1, HNRNPA0, HNRNPA1, HNRNPA2B1, HNRNPA3, HNRNPAB, HNRNPC, HNRNPD, HNRNPDL, HNRNPF, HNRNPH1, HNRNPH2, HNRNPH3, HNRNPK, HNRNPL, HNRNPLL, HNRNPM, HNRNPR, HNRNPU, HNRNPUL1, HNRNPUL2, HP1BP3, HSP90AA1, HSPA1A, HSPA5, HSPA8, HSPA9, HTT, IARS1, IDE, IDH1, IDH2, IFIT5, IGF2BP1, IGF2BP2, IGF2BP3, ILF2, ILF3, IMP3, IPO4, IPO5, IQGAP1, IRAG2, IREB2, KATNAL1, KDM5A, KHDRBS1, KHSRP, KIF16B, KIF2A, KNOP1, KPNA2, KPNA4, KPNA6, KRI1, KRR1, KRT75, KRT79, KRT8, KYAT3, L1TD1, LARP1, LARP1B, LARP4, LARP4B, LARP7, LARS1, LDHA, LDHB, LIN28B, LLPH, LMNA, LOC102724594, LRP2, LRRC40, LSM14B, LTV1, LUC7L, LYAR, MAGED1, MAK16, MAP7D1, MAPK6, MARS1, MAT2A, MATR3, MCM4, MCM5, MCM7, MED18, MEPCE, METTL16, METTL17, MEX3A, MORF4L1, MOV10, MPHOSPH10, MPO, MRGBP, MRM3, MRPL1, MRPL10, MRPL11, MRPL12, MRPL13, MRPL15, MRPL16, MRPL17, MRPL2, MRPL20, MRPL21, MRPL22, MRPL23, MRPL24, MRPL27, MRPL28, MRPL3, MRPL30, MRPL32, MRPL38, MRPL39, MRPL4, MRPL40, MRPL42, MRPL45, MRPL46, MRPL47, MRPL48, MRPL49, MRPL50, MRPL54, MRPL55, MRPL57, MRPL58, MRPL9, MRPS10, MRPS11, MRPS14, MRPS15, MRPS16, MRPS17, MRPS18A, MRPS18B, MRPS18C, MRPS2, MRPS22, MRPS24, MRPS25, MRPS26, MRPS27, MRPS28, MRPS30, MRPS31, MRPS34, MRPS35, MRPS6, MRPS7, MRPS9, MSH2, MSI1, MSI2, MTDH, MTERF3, MTHFD1, MTHFD1L, MTMR14, MTPAP, MTREX, MTX1, MYBBP1A, MYEF2, MYH10, MYH14, MYH4, MYH7, MYH9, MYL12B, MYL6, NAP1L1, NAPA, NARS1, NAT10, NCBP1, NCBP2, NCBP3, NDUFA6, NDUFS1, NEB, NFYA, NFYC, NGDN, NGRN, NHP2, NIFK, NIN, NIP7, NKRF, NMRAL1, NOA1, NOB1, NOC2L, NOC3L, NOC4L, NOL10, NOL6, NOM1, NOMO1, NONO, NOP10, NOP14, NOP16, NOP2, NOP53, NOP56, NOP58, NOP9, NPM1, NSA2, NSD2, NSUN2, NUB1, NUCLEOLIN, NUDCD2, NUDT21, NUFIP2, NUMA1, NUP35, NUSAP1, OGDHL, OTUB1, OTUD5, PA2G4, PABPC1, PABPC4, PABPC4L, PABPN1, PAF1, PAIP2, PAK1IP1, PARG, PCBP1, PCBP2, PCNA, PDCD11, PDHB, PEG10, PFAS, PFKL, PFKM, PFKP, PHAX, PHF10, PHF12, PHF6, PHRF1, PIP5K1A, PLOD3, PLRG1, POLR1G, POLR2A, POLR2B, POLR2C, POLR2D, POLR2E, POLR2G, POLR2H, POLR2J, POLR2J2, POLR2J3, POP1, PPAN, PPP2CA, PPP2CB, PPP2R1A, PPP2R2A, PPP2R2B, PPP2R2D, PPP2R3A, PPP6R3, PRDM10, PRKDC, PRKRA, PRMT1, PRMT5, PRP4K, PRPF19, PRPF3, PRPF6, PRPF8, PRPSAP1, PRPSAP2, PRR3, PRRC2A, PRRC2C, PSMB2, PSMC4, PSMC6, PSMD11, PSMD14, PSMD2, PSMD3, PTBP1, PTCD1, PTCD3, PTK7, PUM1, PUM2, PUM3, PURA, PURB, PWP1, QARS1, QKI, RAE1, RALY, RARS1, RBBP4, RBFOX1, RBFOX2, RBM10, RBM15, RBM17, RBM19, RBM28, RBM3, RBM34, RBM39, RBM4, RBM42, RBM45, RBM4B, RBM5, RBMX, RCC1L, RCC2, RCN1, RCN2, RDH11, REXO4, RFC1, RFC2, RFC4, RFC5, RHEB, RNF2, RO60, RPA1, RPA2, RPA3, RPF1, RPF2, RPL10, RPL10A, RPL11, RPL12, RPL13, RPL14, RPL15, RPL17, RPL18, RPL19, RPL21, RPL22, RPL22L1, RPL23, RPL23A, RPL24, RPL26, RPL26L1, RPL27, RPL27A, RPL28, RPL29, RPL3, RPL31, RPL32, RPL35, RPL35A, RPL36, RPL36AL, RPL37A, RPL38, RPL4, RPL5, RPL6, RPL7, RPL7A, RPL7L1, RPL8, RPL9, RPLP0, RPLP1, RPLP2, RPRD1A, RPRD1B, RPRD2, RPS10, RPS11, RPS12, RPS13, RPS14, RPS15, RPS15A, RPS16, RPS17, RPS19, RPS2, RPS20, RPS23, RPS24, RPS25, RPS26, RPS27, RPS27A, RPS27L, RPS29, RPS3, RPS3A, RPS4X, RPS4Y1, RPS4Y2, RPS5, RPS6, RPS7, RPS8, RPS9, RPSA, RRP12, RRP15, RRP1B, RRP9, RRS1, RSBN1, RSBN1L, RSL1D1, RSL24D1, RTCB, RTRAF, RUSF1, RUVBL2, S100A14, SART1, SCAF1, SCAF11, SCAF4, SEPHS1, SETD2, SETDB2, SF3B1, SF3B2, SF3B3, SF3B4, SFPQ, SIK3, SIN3B, SKIC2, SKIC3, SLC16A3, SLC25A13, SLC25A3, SLC25A4, SLC25A6, SLX9, SMARCA4, SMARCB1, SMARCC1, SMARCC2, SMARCD1, SMARCD3, SMARCE1, SMC2, SMC4, SMNDC1, SND1, SNRNP200, SNRNP70, SNRPA, SNRPA1, SNRPB, SNRPB2, SNRPC, SNRPD1, SNRPF, SNRPG, SNRPN, SNU13, SNX9, SOX1, SOX2, SP3, SPATS2, SPATS2L, SPOP, SPOUT1, SPTAN1, SPTBN1, SRBD1, SREK1, SRP14, SRP68, SRP72, SRPK1, SRPK2, SRRM1, SRRM2, SRRT, SRSF1, SRSF10, SRSF12, SRSF3, SRSF4, SRSF5, SRSF6, SRSF7, SRSF9, SS18, SSB, STAU1, STAU2, STK38, STRAP, STRBP, STT3B, SUCLG2, SUGP2, SUPT6H, SUPV3L1, SURF6, SYNCRIP, TAF12, TAF15, TARBP2, TARDBP, TCOF1, TFG, TGS1, THAP12, THUMPD1, THUMPD3, TJP1, TMA16, TMOD3, TNPO1, TOE1, TOMM70, TOP1, TPPP, TRA2A, TRA2B, TRAP1, TRIM25, TRIM28, TRIM71, TRPT1, TRUB2, TSR1, TTR, TUBA1A, TUBA1B, TUBA1C, TUBA8, TUBB, TUBB2A, TUBB2B, TUBB3, TUBB4B, TUBB6, TUFM, TUT4, TUT7, TXNL1, U2AF1, U2AF2, U2SURP, UBA1, UBAC2, UBR5, UCK2, UNC45A, UNC50, UPF1, UPF3B, USP10, USP28, UTP3, VARS1, VMA21, WDR43, WDR6, WTAP, XPO1, XRCC5, XRCC6, XRN1, XRN2, YBX1, YBX3, YTHDC1, YTHDC2, YTHDF1, ZBTB11, ZBTB49, ZC3H11A, ZC3H4, ZC3H8, ZC3HAV1, ZCCHC3, ZCCHC8, ZCCHC9, ZCRB1, ZDHHC17, ZFP64, ZFP91, ZFR, ZNF16, ZNF22, ZNF275, ZNF326, ZNF346, ZNF384, ZNF48, ZNF512, ZNF574, ZNF629, ZNF638, ZNF668, ZNF672, ZNF768, ZNF770
